Paper: PMC11840073
Source: Rummagene, which extracts columns of genes from supplementary tables. Genes are given as human symbols even where the study used another organism, and not in the table's order.

Column: 41523_2025_733_MOESM2_ESM.xlsx-Candidate_gene_regions_n_753-gene_name_region
Genes (599): ABCA1 ABCB1 ABCC11 ABCC2 ABCC8 ABCG1 ABCG2 ACAT1 ACAT2 ADGRL2 AKT1 AKT2 ALDH1A1 AMFR ANKRD11 ANO1 ANO2 ANXA1 APOA1 APOB APOBEC3B APOE APP AR ARAP2 ARHGAP35 ARHGEF5 ARID1A ASAH2B ASIC3 ASXL1 ATF4 ATF5 ATF6 ATF6B ATXN3 BAD BAG1 BAK1 BAP1 BAX BBC3 BCAR1 BCAR3 BCL2 BCL2L1 BCL2L11 BCL6 BECN1 BIK BMP1 BMP2 BOK BRCA1 BRCA2 BRD3 BRD4 BRD8 CACFD1 CACNA1B CACNA1C CACNA1D CACNA1E CACNA1F CACNA1G CACNA1H CACNA1I CACNA1S CACNA2D1 CACNA2D2 CACNA2D3 CACNA2D4 CACNB2 CACNB4 CACNG1 CACNG4 CACNG5 CACNG6 CACNG7 CACNG8 CALR CANX CARM1 CASP3 CASP4 CASP7 CASP8 CASP9 CCND1 CCNE1 CCT4 CCT7 CD24 CD44 CD47 CDC25B CDH1 CDH2 CDKN1A CDKN1B CEBPB CERS2 CHAF1A CHEK2 CLCA1 CLCA2 CLCA4 CLCC1 CLCF1 CLCN2 CLCN4 CLCN5 CLCN6 CLCN7 CLDND1 CLIC3 CLIC4 CLIC6 CLPP COMT CREB3 CREB3L3 CREBBP CRNKL1 CTSO CXCL12 CXCL8 CXCR4 CYP11A1 CYP17A1 CYP19A1 CYP27A1 CYP2C19 CYP3A4 CYP3A5 CYP51A1 CYP7A1 CYP7B1 DAXX DDIT3 DERL1 DERL2 DGKQ DHCR24 DHCR7 DIXDC1 DLL1 DLL3 DLL4 DLX1 DLX2 DLX3 DLX4 DLX5 DLX6 DNAJB2 DNAJB9 DNAJC10 DNAJC3 DNAJC4 DNMT1 DNMT3B E2F1 E2F7 EBAG9 EBP EDEM1 EDEM3 EDF1 EGFR EIF2A EIF2AK1 EIF2AK2 EIF2AK3 EIF2AK4 EP300 EPAS1 EPHX1 EPHX2 ERBB2 ERBB3 ERBB4 ERN1 ERN2 ERO1A ERO1B ERP44 ESR1 ESR2 ESRRA ESRRB ESRRG ETS1 EZH2 FADD FASN FBXO6 FDFT1 FDPS FGFR1 FGFR2 FGFR3 FGFR4 FKBP10 FOS FOSB FOSL1 FOSL2 FOXA1 FOXC1 FOXC2 FOXM1 FOXO1 FOXP3 FSHR GANAB GANC GATA3 GEMIN5 GLO1 GPER1 GPRC5D GRB7 GREB1 GREB1L GSK3B H2BC13 HDAC3 HDAC4 HERPUD1 HES1 HEY1 HIF1A HIPK3 HMGCR HMGCS1 HMMR HMX3 HNF4A HOXB13 HOXB7 HOXC10 HOXC11 HPGD HRAS HRK HSD17B2 HSD17B3 HSD17B7 HSP90AB1 HSPA1B HSPA1L HSPA2 HSPA4 HSPA4L HSPA5 HSPB8 HSPH1 HTRA2 HTRA4 IDI1 IER3 IFT54 IGF1R IL17RB IL1A IL1B IL6 IL6R IL6ST ING5 INHBA INPP4B INSIG1 INSIG2 INSR IPO7 IQANK1 IRS1 ITGA6 ITGB1 ITGB3 JAG1 JAG2 JPH3 JUN JUNB JUND KCNA1 KCNA10 KCNA2 KCNA3 KCNA4 KCNA5 KCNA6 KCNA7 KCNAB1 KCNAB2 KCNAB3 KCNB1 KCNB2 KCNC1 KCNC2 KCNC3 KCNC4 KCND1 KCND2 KCND3 KCNE1 KCNE2 KCNE3 KCNE4 KCNE5 KCNF1 KCNG1 KCNG2 KCNG3 KCNG4 KCNH1 KCNH2 KCNH3 KCNH4 KCNH5 KCNH6 KCNH7 KCNH8 KCNIP2 KCNIP3 KCNJ1 KCNJ10 KCNJ11 KCNJ12 KCNJ13 KCNJ14 KCNJ15 KCNJ16 KCNJ2 KCNJ3 KCNJ4 KCNJ5 KCNJ6 KCNJ8 KCNJ9 KCNK1 KCNK10 KCNK12 KCNK13 KCNK15 KCNK16 KCNK17 KCNK18 KCNK2 KCNK3 KCNK4 KCNK5 KCNK6 KCNK7 KCNK9 KCNMA1 KCNMB1 KCNMB2 KCNMB3 KCNMB4 KCNN1 KCNN2 KCNN3 KCNN4 KCNQ1 KCNQ2 KCNRG KCNS1 KCNS2 KCNS3 KCNT1 KCNT2 KCNV1 KCNV2 KDM6B KIF11 KMT2C KMT2D KRAS LCN2 LCOR LRMDA LRP1B LRRC26 LRRC38 LRRC52 LRRC55 LSS MAGEA11 MANF MAP3K7 MAPK1 MAPK10 MAPK8 MAPK9 MAT2A MBTPS1 MBTPS2 MED1 MIB1 MLH3 MSH6 MSMO1 MTOR MUC1 MVD MVK MYC NAE1 NCOA1 NCOA2 NCOA3 NCOA4 NCOA6 NCOA7 NCOR1 NCOR2 NEDD9 NF1 NFKB1 NIPBL NNT NOC3L NOTCH1 NOTCH2 NOTCH3 NOTCH4 NPLOC4 NR1H2 NR1H3 NR1I2 NR1I3 NR3C1 NR3C2 NR5A2 NRIP1 NSD1 NSD2 NUCB1 NUTM1 OS9 PAX2 PAX7 PBX1 PDIA3 PDIA6 PDS5B PELP1 PFDN2 PFDN5 PGR PGRMC1 PGRMC2 PIK3CA PIK3CB PIK3R1 PLK1 PLK3 PMAIP1 PMVK PPARA PPARD PPARG PPARGC1A PPARGC1B PPIA PPIAL4A PPIF PPP1CA PPP1CB PPP1CC PPP1R15A PPP1R15B PPRC1 PRAME PRKAA1 PRKCSH PROM1 PTEN PTK2 PTPN6 RAB3GAP2 RAD21 RARA RARB RARG RB1 RC3H2 RGPD4 RMND1 RNF139 RNF5 RPN1 RPS24 RRAS2 RSAD2 RTL1 RXRA RXRB RXRG SCAP SCARB1 SCN1B SCN4B SCN8A SCNN1A SCNN1D SEC62 SEC63 SEL1L SELENOS SEM1 SEMA3A SERP1 SERPINA1 SERPINA6 SERPINB2 SHBG SIL1 SLC10A6 SLC30A9 SLCO1A2 SLCO1B1 SLCO1B3 SMAD2 SMAD3 SMAD4 SMC3 SNAI1 SNAI2 SOAT1 SOAT2 SOX2 SP1 SPAG1 SQLE SRC SRD5A1 SRD5A2 SREBF1 SREBF2 STAT1 STAT3 STAT5A STAT5B STAT6 SUN1 SVIP SYVN1 TAB2 TBCK TCL1A TCP1 TFF1 TIMP3 TIPARP TMEM164 TMEM8B TMPRSS2 TNFAIP3 TNFRSF10B TNFRSF11B TOP2A TOR1A TPM4 TRERF1 TRPC1 TRPM4 TRPM7 TRPS1 TRPV1 TRPV2 TRPV3 TRPV4 TRPV6 TSPYL5 TWIST1 UBA3 UBE2G2 UBE2J2 UBXN4 UFD1 UGGT1 UGGT2 USP14 VCAN VCP VDR VSTM4 XBP1 ZEB1 ZEB2 ZFHX3 ZNF221 ZNF423 ZNF776

Column: 41523_2025_733_MOESM2_ESM.xlsx-Typed_variants_discovery-in_gene_region_s
Genes (582): ABCA1 ABCB1 ABCC11 ABCC2 ABCC8 ABCG1 ABCG2 ACAT1 ACAT2 ADGRL2 AKT1 AKT2 ALDH1A1 AMFR ANKRD11 ANO1 ANO2 ANXA1 APOA1 APOB APOBEC3B APOE APP AR ARAP2 ARHGAP35 ARHGEF5 ARID1A ASAH2B ASIC3 ASXL1 ATF4 ATF5 ATF6 ATXN3 BAD BAG1 BAK1 BAP1 BAX BBC3 BCAR1 BCAR3 BCL2 BCL2L1 BCL2L11 BCL6 BECN1 BIK BMP1 BMP2 BOK BRCA1 BRCA2 BRD3 BRD4 BRD8 CACFD1 CACNA1B CACNA1C CACNA1D CACNA1E CACNA1F CACNA1G CACNA1H CACNA1I CACNA1S CACNA2D1 CACNA2D2 CACNA2D3 CACNA2D4 CACNB2 CACNB4 CACNG1 CACNG4 CACNG5 CACNG6 CACNG7 CACNG8 CALR CANX CARM1 CASP3 CASP4 CASP7 CASP8 CASP9 CCND1 CCNE1 CCT4 CCT7 CD44 CD47 CDC25B CDH1 CDH2 CDKN1A CDKN1B CEBPB CERS2 CHAF1A CHEK2 CLCA1 CLCA2 CLCA4 CLCC1 CLCF1 CLCN2 CLCN4 CLCN5 CLCN6 CLCN7 CLDND1 CLIC3 CLIC4 CLIC6 CLPP COMT CREB3 CREB3L3 CREBBP CRNKL1 CTSO CXCL12 CXCL8 CXCR4 CYP11A1 CYP17A1 CYP19A1 CYP27A1 CYP2C19 CYP3A4 CYP3A5 CYP51A1 CYP7A1 CYP7B1 DAXX DDIT3 DERL1 DERL2 DGKQ DHCR24 DHCR7 DIXDC1 DLL1 DLL3 DLL4 DLX1 DLX2 DLX3 DLX4 DLX5 DLX6 DNAJB2 DNAJB9 DNAJC10 DNAJC3 DNAJC4 DNMT1 DNMT3B E2F1 E2F7 EBAG9 EBP EDEM1 EDEM3 EDF1 EGFR EIF2A EIF2AK1 EIF2AK2 EIF2AK3 EIF2AK4 EP300 EPAS1 EPHX1 EPHX2 ERBB2 ERBB3 ERBB4 ERN1 ERN2 ERO1A ERO1B ERP44 ESR2 ESRRA ESRRB ESRRG ETS1 EZH2 FADD FASN FBXO6 FDFT1 FDPS FGFR1 FGFR2 FGFR3 FGFR4 FKBP10 FOS FOSB FOSL1 FOSL2 FOXA1 FOXC1 FOXC2 FOXM1 FOXO1 FOXP3 FSHR GANAB GANC GATA3 GEMIN5 GLO1 GPER1 GPRC5D GRB7 GREB1 GREB1L GSK3B H2BC13 HDAC3 HDAC4 HERPUD1 HES1 HEY1 HIF1A HIPK3 HMGCR HMGCS1 HMMR HMX3 HNF4A HOXB13 HOXB7 HPGD HRAS HRK HSD17B2 HSD17B3 HSD17B7 HSP90AB1 HSPA2 HSPA4 HSPA4L HSPA5 HSPB8 HSPH1 HTRA2 HTRA4 IDI1 IFT54 IGF1R IL17RB IL1A IL1B IL6 IL6R IL6ST ING5 INHBA INPP4B INSIG1 INSIG2 INSR IPO7 IQANK1 IRS1 ITGA6 ITGB1 ITGB3 JAG1 JAG2 JPH3 JUN JUNB JUND KCNA1 KCNA10 KCNA2 KCNA3 KCNA4 KCNA5 KCNA6 KCNA7 KCNAB1 KCNAB2 KCNAB3 KCNB1 KCNB2 KCNC1 KCNC2 KCNC3 KCNC4 KCND1 KCND2 KCND3 KCNE1 KCNE2 KCNE3 KCNE4 KCNE5 KCNF1 KCNG1 KCNG2 KCNG3 KCNG4 KCNH1 KCNH2 KCNH3 KCNH4 KCNH5 KCNH6 KCNH7 KCNH8 KCNIP2 KCNIP3 KCNJ1 KCNJ10 KCNJ11 KCNJ12 KCNJ13 KCNJ14 KCNJ15 KCNJ16 KCNJ2 KCNJ3 KCNJ4 KCNJ5 KCNJ6 KCNJ8 KCNJ9 KCNK1 KCNK10 KCNK12 KCNK13 KCNK15 KCNK16 KCNK17 KCNK18 KCNK2 KCNK3 KCNK5 KCNK6 KCNK7 KCNK9 KCNMA1 KCNMB1 KCNMB2 KCNMB3 KCNMB4 KCNN1 KCNN2 KCNN3 KCNN4 KCNQ1 KCNQ2 KCNS1 KCNS2 KCNS3 KCNT1 KCNT2 KCNV1 KCNV2 KDM6B KIF11 KMT2C KMT2D KRAS LCN2 LCOR LRMDA LRP1B LRRC26 LRRC38 LRRC52 LRRC55 LSS MAGEA11 MANF MAP3K7 MAPK1 MAPK10 MAPK8 MAPK9 MAT2A MBTPS1 MBTPS2 MED1 MIB1 MLH3 MSH6 MSMO1 MTOR MUC1 MVD MVK MYC NAE1 NCOA1 NCOA2 NCOA3 NCOA4 NCOA6 NCOA7 NCOR1 NCOR2 NEDD9 NF1 NFKB1 NIPBL NNT NOC3L NOTCH1 NOTCH2 NOTCH3 NPLOC4 NR1H2 NR1H3 NR1I2 NR1I3 NR3C1 NR3C2 NR5A2 NRIP1 NSD1 NSD2 NUCB1 NUTM1 OS9 PAX2 PAX7 PBX1 PDIA3 PDIA6 PDS5B PELP1 PFDN2 PFDN5 PGR PGRMC1 PGRMC2 PIK3CA PIK3CB PIK3R1 PLK1 PLK3 PMAIP1 PMVK PPARA PPARD PPARG PPARGC1A PPARGC1B PPIA PPIF PPP1CA PPP1CB PPP1CC PPP1R15A PPP1R15B PPRC1 PRAME PRKAA1 PRKCSH PROM1 PTEN PTK2 PTPN6 RAB3GAP2 RAD21 RARA RARB RARG RB1 RC3H2 RGPD4 RNF139 RPN1 RPS24 RRAS2 RSAD2 RXRA RXRB RXRG SCAP SCARB1 SCN1B SCN4B SCN8A SCNN1A SCNN1D SEC62 SEC63 SEL1L SELENOS SEM1 SEMA3A SERPINA1 SERPINA6 SERPINB2 SHBG SIL1 SLC10A6 SLC30A9 SLCO1A2 SLCO1B1 SLCO1B3 SMAD2 SMAD3 SMAD4 SMC3 SNAI1 SNAI2 SOAT1 SOAT2 SOX2 SP1 SPAG1 SQLE SRC SRD5A1 SRD5A2 SREBF1 STAT1 STAT3 STAT5A STAT5B STAT6 SUN1 SVIP SYVN1 TAB2 TBCK TCL1A TCP1 TFF1 TIMP3 TIPARP TMEM164 TMEM8B TMPRSS2 TNFAIP3 TNFRSF10B TNFRSF11B TOP2A TOR1A TPM4 TRERF1 TRPC1 TRPM4 TRPM7 TRPS1 TRPV1 TRPV2 TRPV3 TRPV4 TRPV6 TSPYL5 TWIST1 UBA3 UBE2G2 UBE2J2 UBXN4 UFD1 UGGT1 UGGT2 USP14 VCAN VCP VDR VSTM4 XBP1 ZEB1 ZEB2 ZFHX3 ZNF221 ZNF423 ZNF776
